Paper: PMC12153152 (part 2 of 2)
Source: Rummagene, which extracts columns of genes from supplementary tables. Genes are given as human symbols even where the study used another organism, and not in the table's order.

Column: 12967_2025_6698_MOESM2_ESM.xlsx-Table_S2-Unnamed_11
Genes (2423): AACS, AADAT, AARS2, ABAT, ABCA10, ABCA12, ABCA8, ABCA9, ABCB10, ABCC10, ABCC11, ABCC4, ABCC9, ABCG4, ABHD12B, ABHD17C, ABI3, ABLIM3, ACAA1, ACAA2, ACACA, ACADM, ACADS, ACADVL, ACAT1, ACBD4, ACBD7, ACKR4, ACKR5, ACMSD, ACOX1, ACOX2, ACRV1, ACSL1, ACSL4, ACSM3, ACTA1, ACTN2, ADAM12, ADAM28, ADAMDEC1, ADAMTS2, ADAMTS3, ADAMTSL2, ADAP2, ADCY1, ADGRA1, ADGRA3, ADGRB2, ADGRB3, ADGRE1, ADGRG2, ADGRG3, ADGRG7, ADH1A, ADH1B, ADH4, ADH6, ADHFE1, ADORA1, ADRA1A, ADRA1B, ADRA2B, ADRA2C, ADRB1, AFM, AGBL4, AGPAT1, AGPAT2, AGR2, AGXT2, AHNAK2, AIFM2, AJAP1, AKAP12, AKAP19, AKR1B10, AKR1B15, AKR1C3, AKR1C4, AKR1D1, AKR7A3, AKR7L, ALAS1, ALAS2, ALB, ALDH1A2, ALDH2, ALDH3A1, ALDH6A1, ALDH8A1, ALDOB, ALKAL1, ALKAL2, ALLC, ALOX15B, ALPI, ALPL, ALS2CL, AMBP, AMDHD1, AMHR2, AMOT, AMOTL2, AMPH, ANG, ANGPTL1, ANGPTL3, ANGPTL4, ANGPTL6, ANK3, ANKFN1, ANKLE1, ANKRD24, ANKRD29, ANKRD33, ANKRD53, ANKRD55, ANKRD61, ANKS6, ANLN, ANO8, ANXA3, ANXA8, ANXA8L1, AOAH, AOC3, AP1M2, AP1S3, APC2, APLNR, APOA1, APOA4, APOA5, APOC1, APOC3, APOF, AQP1, AQP3, AQP7, AQP8, ARC, ARFGEF3, ARG1, ARHGAP10, ARHGAP31, ARHGAP39, ARHGEF25, ARHGEF35, ARHGEF37, ARHGEF39, ARHGEF4, ARID3C, ARK2C, ARL13A, ARL14EPL, ARMH1, ARMH4, ARPC1A, ARSF, ART4, ASL, ASPA, ASPDH, ASPG, ASPH, ASPM, ASPN, ASRGL1, ASS1, ASTL, ASTN1, ATAD2, ATAD5, ATF3, ATF5, ATOH7, ATOH8, ATP13A4, ATP1A1, ATP1B1, ATP1B2, ATP6V0D2, ATP8B1, ATP8B3, AURKA, AURKB, AVL9, AVPR1A, AXL, AZGP1, B3GALT5, B3GNT3, B3GNT5, B4GALNT2, BAALC, BAG2, BAIAP2L2, BAK1, BANK1, BARD1, BARX1, BASP1, BATF3, BBOX1, BCAS1, BCAT2, BCHE, BCKDHB, BCL11A, BCL2L12, BCL9, BCO2, BDH2, BEND3, BEND5, BEX2, BEX4, BGN, BHLHE22, BHMT, BICDL1, BIK, BIRC3, BIRC5, BLM, BMP10, BMP5, BMP8B, BMPER, BMX, BNC1, BOLA2B, BOP1, BPIFA2, BPIFB2, BPIFB4, BRCA1, BRCA2, BRI3BP, BRINP1, BRIP1, BRSK2, BTBD19, BUB1, C10orf62, C11orf96, C12orf75, C16orf96, C1QB, C1QC, C1QL1, C1QTNF1, C1QTNF7, C1R, C1S, C1orf116, C1orf162, C20orf144, C21orf58, C2CD4B, C2CD4D, C2orf66, C2orf81, C3orf22, C4orf46, C5orf34, C6, C7, C8A, C8B, C8orf33, C8orf58, C9, C9orf152, C9orf40, C9orf43, CA12, CA5A, CA9, CABP4, CACNA1D, CACNA2D2, CACNB2, CACNG4, CALCB, CALML3, CALN1, CAMK2B, CAMP, CAP2, CAPN6, CAPN8, CASKIN1, CASP8AP2, CASQ2, CASR, CAT, CAVIN2, CBFA2T3, CBR4, CCBE1, CCDC107, CCDC138, CCDC142, CCDC163, CCDC170, CCDC184, CCDC187, CCDC188, CCDC196, CCDC3, CCDC34, CCDC38, CCDC78, CCDC89, CCHCR1, CCL2, CCL22, CCL28, CCN1, CCNA2, CCNB1, CCNB2, CCND1, CCNE1, CCNE2, CCNF, CCNJL, CCR1, CCT3, CD109, CD14, CD160, CD163, CD1D, CD207, CD24, CD244, CD300E, CD300LG, CD302, CD33, CD36, CD4, CD5L, CD81, CDA, CDC20, CDC25C, CDC37L1, CDC45, CDC6, CDC7, CDCA2, CDCA3, CDCA4, CDCA5, CDCA7, CDCA8, CDH11, CDH17, CDH19, CDH23, CDH3, CDH5, CDH7, CDHR2, CDK1, CDKAL1, CDKL2, CDKN2C, CDNF, CDT1, CEACAM21, CELA2B, CELSR1, CELSR2, CELSR3, CENPA, CENPE, CENPF, CENPH, CENPI, CENPK, CENPL, CENPM, CENPQ, CENPU, CENPW, CEP128, CEP295, CEP55, CEP72, CETP, CFAP20, CFAP221, CFAP251, CFAP43, CFAP46, CFAP68, CFAP74, CFD, CFHR3, CFHR4, CFP, CFTR, CH25H, CHAF1A, CHAF1B, CHEK1, CHEK2, CHGB, CHIT1, CHML, CHMP4C, CHRD, CHRDL1, CHRNA3, CHRNA5, CHST4, CHST7, CHSY3, CHTF18, CILK1, CILP, CIMAP1C, CIMAP2, CIMIP5, CIP2A, CKAP2, CKAP2L, CKLF, CKM, CLDN15, CLDN18, CLDN19, CLDN20, CLDN34, CLDN4, CLEC11A, CLEC12A, CLEC1B, CLEC3B, CLEC4F, CLEC4M, CLEC9A, CLIC2, CLIC6, CLSPN, CLSTN2, CLTRN, CLU, CLUL1, CMYA5, CNDP1, CNGB1, CNIH4, CNKSR1, CNR1, CNRIP1, CNTN1, CNTN3, CNTN4, COA6, COCH, COL15A1, COL16A1, COL17A1, COL1A2, COL25A1, COL2A1, COL4A5, COL4A6, COL5A2, COL6A2, COL6A6, COL7A1, COLEC10, COLEC11, CORO2B, CORT, COX4I2, COXFA4L2, COXFA4L3, CPAMD8, CPB2, CPD, CPE, CPEB3, CPED1, CPLX2, CPNE7, CPO, CPT1A, CPXM1, CPXM2, CR2, CRB1, CREG2, CRHBP, CRIP3, CRIPTO, CRIPTO3, CRISPLD1, CRISPLD2, CROCC2, CRP, CRTAC1, CRYBG2, CSAG3, CSF1R, CSF3R, CSPG5, CSRNP1, CSRP2, CTCFL, CTF1, CTH, CTHRC1, CTNNA2, CTNNA3, CTSL, CTSV, CTXN1, CUTA, CUX2, CX3CR1, CXCL10, CXCL11, CXCL12, CXCL14, CXCL2, CXCR1, CXCR2, CXorf66, CYB5R2, CYBRD1, CYGB, CYP1A2, CYP26A1, CYP2A13, CYP2A6, CYP2A7, CYP2B6, CYP2C19, CYP2C8, CYP2C9, CYP2E1, CYP2J2, CYP2S1, CYP2U1, CYP39A1, CYP3A43, CYP4A11, CYP4A22, CYP4F2, CYP4V2, CYP51A1, CYP7A1, CYP8B1, CYS1, DAB1, DACH1, DACT3, DAND5, DAO, DARS2, DAXX, DBH, DBNDD1, DCHS1, DCN, DCTPP1, DCUN1D3, DCX, DCXR, DDIAS, DDR2, DDX19B, DDX43, DDX53, DENND2A, DEPDC1, DEPDC1B, DEPDC7, DHDH, DHODH, DHRS12, DHRS13, DIO2, DIRAS3, DISP3, DLEC1, DLEU7, DLG2, DLGAP5, DMBT1, DMC1, DMGDH, DMRT2, DNAH11, DNAJB13, DNAJC25, DNAJC6, DNASE1L3, DNMT3B, DNMT3L, DOK7, DPEP2, DPF1, DPF3, DPP10, DPT, DQX1, DRC11, DRD5, DSCC1, DSE, DSG2, DSN1, DTL, DTNA, DTYMK, DUSP1, DUSP10, DUSP12, DUSP26, DUSP4, DYDC2, DYNC1I1, DYNC1I2, DYNLT5, E2F1, E2F7, E2F8, EBF1, EBI3, ECHS1, ECM1, ECT2, EDAR, EDN2, EDNRB, EEF1A2, EEF1D, EEF1E1, EEIG1, EFCC1, EFHB, EFNA3, EFNA4, EFNB3, EFS, EGF, EGR1, EGR2, EGR3, EHD3, EHF, EIF4E3, ELAPOR1, ELFN2, ELP5, EME1, EMILIN1, EMILIN3, EML6, ENAH, ENG, ENHO, ENO3, ENPP4, ENTPD2, ENTPD6, EPB41L4B, EPCAM, EPHA2, EPHA3, EPHA5, EPHB1, EPHX2, EPHX4, EPPK1, EPRS1, EPS8L3, ERBB2, ERBB4, ERC2, ERCC6L, ERG, ERICH2, ERICH5, ERMP1, ERVFRD-1, ESCO2, ESM1, ESPL1, ESR1, ESYT3, ETFDH, ETNPPL, ETS2, ETV1, EXO1, EXPH5, EYA1, EZH2, F11, F13A1, F2RL2, F8, F9, FABP1, FABP3, FAHD2A, FAM111B, FAM131C, FAM135A, FAM149A, FAM151A, FAM161A, FAM163A, FAM163B, FAM167B, FAM169A, FAM180A, FAM222A, FAM229B, FAM241B, FAM24B, FAM3B, FAM43B, FAM78B, FAM81B, FAM90A1, FAM9B, FANCB, FANCD2, FANCE, FANCI, FAXDC2, FBLN5, FBN3, FBP1, FBXL16, FBXL18, FBXO27, FBXO45, FCGR2B, FCGR3A, FCGR3B, FCN2, FCN3, FCRL4, FCRL6, FEN1, FER1L5, FER1L6, FERMT1, FEZ1, FFAR2, FGB, FGF14, FGF22, FGF23, FGFBP2, FGFR1, FGL1, FGL2, FHDC1, FHL1, FHOD3, FIGNL1, FIGNL2, FILIP1, FILIP1L, FIRRM, FLII, FLNC, FLRT2, FLT4, FLVCR1, FMO2, FMOD, FNDC11, FNDC4, FOCAD, FOLR2, FOS, FOSB, FOXD2, FOXF1, FOXJ1, FOXO1, FPR2, FREM1, FRK, FRMD1, FRMD3, FRMD4B, FRRS1L, FSCN3, FSD1L, FST, FTCD, FUT2, FXN, FXYD1, FXYD6, FYB2, GABARAPL1, GABBR2, GABRA5, GABRD, GABRE, GABRR3, GADD45A, GADD45B, GADD45G, GAGE1, GAGE2A, GAL3ST1, GALNT13, GALNT14, GALNT17, GAREM1, GAS1, GAS2L3, GATA5, GBA3, GCH1, GCK, GCNT3, GDF2, GDF6, GDNF, GDPD1, GFRA2, GGH, GGNBP2, GGT5, GGT6, GHR, GHRHR, GIMAP1, GIMAP4, GIMAP7, GIMAP8, GINS1, GINS4, GIPC3, GJB3, GJC2, GJD3, GLMN, GLOD5, GLP2R, GLS2, GLT8D2, GLTPD2, GLYAT, GLYATL1, GMCL2, GMNN, GNA14, GNAO1, GNAT1, GNG11, GNPDA1, GOLGA6L9, GOLGA8J, GOLGA8T, GOLPH3L, GOT2, GP2, GPAA1, GPBAR1, GPC3, GPD1, GPD2, GPHN, GPHRB, GPM6A, GPR137C, GPR142, GPR153, GPR158, GPR19, GPR37, GPR37L1, GPR39, GPR55, GPR82, GPR88, GPSM1, GPSM2, GPT2, GRAP, GRB14, GREB1, GREB1L, GREM2, GREP1, GRHL2, GRHPR, GRIA3, GRM2, GRM6, GRM8, GSDMB, GSDME, GSPT2, GSTA5, GSTM2, GSTM5, GSTT2, GSTZ1, GTF2H1, GTF2H2, GTF2IRD1, GTSE1, GXYLT2, GYS2, H1-3, H1-4, H2AC13, H2AC8, H2AZ1, H2BC11, H2BC18, H2BC21, H2BC8, H2BC9, H3C2, H3C6, H4C14, H4C8, H4C9, HAAO, HAGHL, HAL, HAMP, HAND2, HAO1, HAO2, HAPLN3, HAS3, HASPIN, HAVCR1, HBA1, HBA2, HBB, HDAC11, HEATR1, HECW2, HELLS, HES6, HGD, HGF, HGFAC, HHAT, HHATL, HHIP, HHIPL1, HHIPL2, HIC1, HIF3A, HILPDA, HJURP, HK2, HK3, HKDC1, HLA-DMA, HLA-F, HLTF, HMGA2, HMGCL, HMGCLL1, HMMR, HMOX2, HNRNPL, HOGA1, HOXA13, HOXA3, HOXA9, HOXD10, HOXD4, HP, HPD, HPDL, HPN, HPR, HPSE2, HPX, HRG, HROB, HS3ST3A1, HS6ST3, HSD17B13, HSD17B14, HSD17B2, HSD3B2, HSP90AB1, HSPA1A, HSPB6, HTR2A, HTR2B, HTR3A, HTR4, HTRA4, HYAL1, HYDIN, ICAM5, ID1, ID2, ID4, IDNK, IDO2, IER5, IFI44L, IFT46, IGDCC3, IGF1, IGF1R, IGF2BP1, IGF2BP3, IGFALS, IGFBP1, IGFBP4, IGFBP6, IGFBPL1, IGLL1, IGLON5, IGSF3, IGSF5, IGSF9, IL10, IL13RA2, IL15, IL1B, IL1RAPL2, IL1RN, IL20RB, IL27, IL33, IL33R, IL4I1, ILDR2, ILRUN, IMPG1, INAVA, INCENP, INHA, INMT, INSYN2B, INTS7, INTS8, IQSEC3, ISLR, ITGA2, ITGA6, ITGA9, ITGAE, ITGB3BP, ITIH4, ITLN1, ITPKA, IZUMO1, JAKMIP3, JAM2, JDP2, JPH4, JPT1, JRK, JUNB, JUND, KANK3, KANSL1, KASH5, KAZN, KCNA6, KCNAB1, KCNAB3, KCNC2, KCND3, KCNE3, KCNH6, KCNH7, KCNH8, KCNJ10, KCNJ11, KCNJ12, KCNJ15, KCNJ16, KCNJ5, KCNJ8, KCNK2, KCNK9, KCNN1, KCNN2, KCNN4, KCNU1, KCP, KCTD14, KDM5B, KDM6B, KDM8, KDR, KHDC4, KIAA0319, KIAA1217, KIAA2012, KIF11, KIF14, KIF17, KIF18A, KIF18B, KIF19, KIF20A, KIF20B, KIF21B, KIF23, KIF24, KIF26A, KIF2C, KIF4A, KIF4B, KIFC1, KIFC2, KIRREL2, KISS1R, KLB, KLF5, KLF8, KLHL10, KLHL11, KLHL13, KLHL23, KLHL30, KLHL35, KLHL4, KLHL41, KLK10, KMO, KNL1, KNTC1, KPNA2, KRT16, KRT17, KRT19, KRT36, KRT81, KRT86, L1CAM, LAD1, LAGE3, LAMA2, LAMA3, LAMB4, LAMC1, LAMC3, LAMP3, LAPTM4B, LASP1NB, LCA5, LCAT, LCN12, LDB2, LDB3, LDHD, LDLRAD1, LECT2, LENG8, LGALS3, LGI4, LGR5, LGR6, LHFPL5, LHX2, LIFR, LILRA6, LILRB5, LIN28B, LIN9, LIPC, LIPG, LIPH, LIX1, LMNB1, LONRF1, LOXL2, LPA, LPAR1, LPAR5, LPCAT1, LPGAT1, LRAT, LRATD1, LRFN4, LRP11, LRP12, LRP2, LRP4, LRP8, LRRC1, LRRC14, LRRC19, LRRC4, LRRC42, LRRC4C, LRRC55, LRRC8E, LRRN1, LRRN3, LRRTM2, LSM11, LSS, LTF, LTK, LY6E, LYPD2, LYRM1, LYVE1, LYZ, LZTS1, MACIR, MACROD2, MAD2L1, MAF, MAFA, MAFF, MAGEC1, MAGEC2, MAL2, MAMSTR, MAN1C1, MAP10, MAP1LC3A, MAP1LC3C, MAP2, MAP3K9, MAP7D2, MAP7D3, MAPK10, MAPK11, MAPK12, MAPK13, MAPK4, MAPT, MARCHF3, MARCO, MAS1, MAST1, MAT1A, MATCAP2, MATN3, MATR3, MBNL3, MCC, MCM10, MCM2, MCM3, MCM4, MCM5, MCM6, MCM8, MDK, MEGF10, MEIOB, MELK, MELTF, MEP1B, MESP1, MESP2, METTL13, METTL27, MEX3A, MFAP3L, MFAP4, MFSD2A, MFSD2B, MGAT4A, MGST1, MIOX, MIS18A, MISO1, MISP, MIXL1, MKI67, MLYCD, MMP12, MMP23B, MMRN1, MMS22L, MNX1, MOGAT2, MOGAT3, MPC1, MPDZ, MPO, MPP7, MPPED1, MRAP2, MRC1, MRO, MROH1, MROH6, MROH7, MRPS17, MS4A1, MS4A4E, MS4A6A, MS4A6E, MS4A7, MSH2, MSH4, MSH5, MSRA, MST1, MSTO1, MT-ATP6, MT-ATP8, MT-CO1, MT-CO2, MT-CO3, MT-CYB, MT-ND1, MT-ND2, MT-ND3, MT-ND4, MT-ND4L, MT-ND5, MT1A, MT1E, MT1F, MT1H, MT1X, MT2A, MTBP, MTFR2, MTHFD1, MTHFD1L, MTHFD2, MTMR11, MTNR1B, MTUS2, MUC13, MUC15, MUC19, MUC3A, MUC6, MVK, MXRA5, MYADM, MYB, MYBPC1, MYC, MYCBPAP, MYCN, MYCT1, MYEOV, MYH1, MYH13, MYH4, MYL3, MYMX, MYO10, MYO15A, MYO16, MYO1A, MYO3A, MYO5C, MYOG, MYOM2, MYOT, MZT1, N4BP2L1, NAP1L2, NAP1L3, NAP1L5, NAT1, NAT16, NAT2, NBL1, NBPF1, NBPF14, NCAM1, NCAPD2, NCAPG, NCAPG2, NCAPH, NCKAP5, NCR3LG1, NDC1, NDC80, NDEL1, NDNF, NDRG2, NDST3, NDUFA11, NEB, NECAB2, NECAB3, NECTIN1, NEDD8, NEIL3, NEK2, NETO2, NEXN, NFAM1, NFIL3, NFILZ, NGF, NGFR, NHERF2, NHSL3, NIPAL2, NKAPL, NLGN4X, NLRP4, NMB, NME5, NMUR1, NNMT, NOCT, NOL12, NOS2, NOS3, NOTCH2NLA, NOTCH2NLB, NPAP1, NPC1, NPC1L1, NPIPB13, NPIPB15, NPIPB4, NPIPB6, NPM3, NPR1, NPR3, NPTXR, NPY1R, NPY5R, NQO1, NR1D1, NR1I2, NR2C2AP, NR2E1, NR2F1, NR4A1, NR4A2, NR4A3, NRG1, NRG3, NRK, NRN1, NRSN2, NRXN2, NRXN3, NSD2, NSF, NSUN6, NT5DC4, NTAQ1, NTF3, NTN4, NTRK2, NUDCD1, NUDT10, NUDT17, NUF2, NUP160, NUP37, NWD2, NXF3, NXN, OAF, OASL, ODAD3, OIT3, OLFM1, OLFML1, OLFML3, OLR1, ONECUT3, OPN3, OR2B6, OR2C3, OR2W3, OR51E1, OR51E2, OR7D2, ORC1, ORC6, ORM1, ORM2, OSBP2, OSBPL3, OTOF, OTOG, OTOGL, OTUB2, OTUD6B, OTX1, OXER1, OXT, P2RX3, P2RY12, P2RY13, P3H2, P4HA2, P4HA3, PABPC5, PAEP, PAFAH1B3, PAGE2, PAGE5, PAK1IP1, PAMR1, PANK1, PAQR4, PAQR8, PARPBP, PAX6, PBK, PBLD, PCDH18, PCDH19, PCDH7, PCDHGA1, PCDHGA12, PCDHGA9, PCDHGB6, PCDHGB7, PCDHGC3, PCK1, PCLAF, PCNX2, PCOLCE, PCP2, PCSK1, PCSK1N, PCSK2, PCSK9, PCYT1B, PDCD1LG2, PDE1A, PDE2A, PDE4C, PDE6G, PDE7B, PDGFA, PDGFRA, PDGFRL, PDK4, PDLIM2, PDX1, PDZD4, PDZD7, PDZK1IP1, PDZRN3, PDZRN4, PEAR1, PEBP1, PEG10, PELI2, PEMT, PER1, PEX11G, PFKFB2, PFKFB4, PFN2, PGA3, PGA4, PGK1, PGM5, PGR, PHACTR3, PHF6, PHOSPHO1, PHYHD1, PI3, PIF1, PIGC, PIK3IP1, PINLYP, PINX1, PITPNM3, PKD2L2, PKHD1, PKIB, PKIG, PKMYT1, PLA2G4C, PLA2G4E, PLA2G4F, PLA2G5, PLAAT3, PLAC8, PLAG1, PLAU, PLCB1, PLCB2, PLCH1, PLCXD3, PLEKHA4, PLEKHF2, PLEKHG4B, PLEKHG7, PLEKHN1, PLEKHS1, PLG, PLGLB1, PLGLB2, PLIN1, PLIN2, PLK1, PLK3, PLK4, PLK5, PLP2, PLPP2, PLPP3, PLPP4, PLPPR4, PLS1, PLSCR4, PLXDC2, PLXNB3, PLXNC1, PM20D1, PM20D2, PNMA2, PNMA3, PNMA8B, PNP, POC1A, POLA2, POLD1, POLDIP3, POLE2, POLR3E, PON1, PON3, POU2AF3, POU3F2, POU5F1B, PPARGC1A, PPBP, PPFIA3, PPM1E, PPOX, PPP1R14C, PPP1R3G, PPP2R2C, PPP4R3C, PRAM1, PRAMEF15, PRCP, PRDM16, PRDM8, PRELP, PRICKLE1, PRICKLE2, PRIM1, PRIM2, PRKAA2, PRKACA, PRKAR2B, PRKCB, PRKCG, PRKDC, PRMT3, PROC, PRODH2, PROM1, PROX2, PROZ, PRR11, PRR15, PRR15L, PRR19, PRR32, PRRX1, PRSS3, PRSS51, PRUNE1, PRUNE2, PRXL2B, PSMG3, PSPH, PSRC1, PTCH2, PTGES, PTGIR, PTGIS, PTGS1, PTGS2, PTH1R, PTK6, PTK7, PTMS, PTP4A1, PTPN13, PTPRB, PTPRK, PTPRS, PTPRT, PTTG1, PUF60, PXDC1, PXDN, PXDNL, PXMP4, PYCR1, PYGB, PYGO2, PYY, PZP, QDPR, QRICH2, QTGAL, RAB11FIP1, RAB17, RAB24, RAB25, RAB26, RAB27B, RAB36, RAB3B, RAB3IL1, RACGAP1, RAD21, RAD51, RAD51AP1, RAD54L, RADX, RAET1L, RAG1, RAI2, RAMP3, RANBP17, RANBP3L, RAP2A, RASAL2, RASEF, RASGEF1B, RASGRF1, RASGRP4, RASL10B, RASL11A, RASSF9, RBFOX3, RBL1, RBM12B, RBM24, RBMS3, RBP1, RBP4, RBP5, RBPMS, RCAN1, RCL1, RCN3, RD3L, RDH12, RDH16, RDH5, RECQL4, REG3A, REG3G, RERG, RET, REXO5, RFC3, RFC4, RFLNA, RFLNB, RFPL1, RFPL2, RFPL4B, RFX8, RGL1, RGN, RGPD1, RGPD2, RGPD3, RGS11, RGS13, RGS18, RGS7, RGS7BP, RHPN1, RIC3, RIDA, RIMBP2, RIMBP3, RIMS2, RIPOR3, RMDN2, RMI1, RMI2, RNASE4, RNASE7, RND3, RNF122, RNF125, RNF150, RNF152, RNF157, RNF17, RNF175, RNF180, RNF212, RNF224, RNF43, ROBO4, RORB, RPL22L1, RPL39L, RPP40, RPS12, RPS6KA6, RPS6KL1, RRAGD, RRM1, RRM2, RSPH10B, RSPH10B2, RSPH4A, RSPO3, RSPO4, RTKN2, RTL5, RUFY1, RUMY1, RUMY2, RUMY3, RUMY4, RXFP1, S100A10, S100A8, S100P, S1PR5, SAA4, SAC3D1, SACK1C, SACK1D, SACK1E, SACK1F, SACK1H, SAGE1, SAMD11, SAMD12, SAMD5, SANBR, SAPCD2, SARDH, SASS6, SATB1, SATB2, SAXO4, SAYSD1, SBSPON, SCARA5, SCD5, SCG2, SCGB3A1, SCGN, SCIMP, SCML2, SCN1A, SCN1B, SCN4A, SCN4B, SCN5A, SCNN1B, SCRIB, SCUBE1, SCX, SDC3, SDF2L1, SDK2, SDS, SEC14L3, SELE, SELP, SEMA4F, SEMA6D, SEPTIN3, SERPINA11, SERPINA4, SERPINB8, SERPINI1, SERTM2, SESTD1, SEZ6, SEZ6L, SFN, SFRP1, SFRP5, SFTPD, SGCD, SGCG, SGCZ, SGIP1, SGO1, SGO2, SGPP2, SGSM1, SH2D4B, SH2D5, SH3BP5, SH3PXD2B, SH3TC2, SHBG, SHC3, SHCBP1, SHF, SHFL, SHPK, SIGLEC1, SIGLEC11, SIGLEC14, SIGLEC16, SIGLEC7, SIGLEC9, SIK1, SIPA1L2, SIRPB1, SIX1, SIX2, SIX4, SKA3, SKAP1, SLC14A1, SLC16A3, SLC16A4, SLC16A5, SLC17A1, SLC17A3, SLC17A5, SLC17A7, SLC17A9, SLC19A3, SLC1A4, SLC1A5, SLC22A10, SLC22A15, SLC22A17, SLC22A31, SLC23A2, SLC24A4, SLC25A15, SLC25A18, SLC25A21, SLC25A25, SLC25A33, SLC25A34, SLC25A47, SLC26A3, SLC26A6, SLC26A9, SLC27A2, SLC27A6, SLC28A3, SLC29A1, SLC2A1, SLC2A9, SLC30A3, SLC34A1, SLC34A2, SLC34A3, SLC36A2, SLC37A4, SLC38A2, SLC38A4, SLC39A1, SLC39A14, SLC41A1, SLC43A2, SLC44A3, SLC45A4, SLC46A3, SLC4A1, SLC4A2, SLC4A9, SLC51B, SLC52A1, SLC5A12, SLC6A12, SLC6A13, SLC6A16, SLC6A19, SLC6A8, SLC6A9, SLC7A11, SLC7A2, SLC7A8, SLC8A3, SLC9A3, SLC9A9, SLC9D1, SLCO1B1, SLCO1B3, SLCO1C1, SLCO5A1, SLITRK6, SLPI, SMAD6, SMAD7, SMAGP, SMC2, SMC4, SMIM13, SMIM24, SMIM31, SMOX, SMPD3, SMYD2, SMYD3, SNAI1, SNCG, SNRPE, SNX22, SOBP, SOCS2, SOCS3, SORBS3, SORCS1, SORL1, SORT1, SOSTDC1, SOWAHA, SOX17, SOX9, SP5, SP6, SP8, SPAG4, SPAG5, SPART, SPATA12, SPATA18, SPATA45, SPATC1, SPATS2, SPC24, SPDEF, SPDL1, SPDYC, SPIC, SPIN4, SPINK5, SPINT2, SPNS3, SPOCK3, SPP1, SPRING1, SPRY2, SPRYD4, SPSB4, SPTA1, SPTBN2, SQLE, SRD5A2, SRPK1, SRPX, SRSF12, SRXN1, SSC4D, SSPN, SSTR1, SSTR2, SSTR5, SSX2, SSX2IP, SSX3, ST14, ST18, ST3GAL6, ST6GAL2, ST6GALNAC1, ST6GALNAC2, ST6GALNAC3, ST8SIA6, STAB1, STAB2, STAC, STC2, STEAP3, STEAP4, STIL, STK39, STMN1, STMND1, STOM, STRIP2, STX11, STXBP6, SUCO, SULF1, SULT1A1, SULT1A2, SULT1C2, SULT1C4, SULT1E1, SULT2A1, SULT2B1, SUPT20HL1, SUV39H2, SVEP1, SYCP2L, SYN1, SYN3, SYNDIG1L, SYNE1, SYNGR1, SYT1, SYT10, SYT13, SYT14, SYTL5, TAC3, TAF1A, TAL1, TARBP1, TAT, TBC1D31, TBC1D3H, TBC1D7, TBR1, TBX18, TBX19, TBX4, TBXA2R, TBXAS1, TCEAL6, TCEAL7, TCF19, TCF21, TCHH, TCIM, TDO2, TDRD12, TDRKH, TECTA, TEDC2, TEK, TEKT2, TENM1, TERT, TESC, TESMIN, TET1, TEX11, TEX22, TEX26, TEX29, TEX38, TFF1, TFF3, TFPI2, TFR2, TFRC, TGFB1I1, TGFB3, TGFBR3L, TH, THBD, THBS1, THBS4, THEM5, THRSP, THY1, TIAM1, TIAM2, TICRR, TIGD3, TIGD5, TIGD7, TIMD4, TIMELESS, TIMP2, TJP2, TK1, TKFC, TLCD1, TLCD3B, TLCD4, TLCD5, TLR4, TLR5, TLX1, TLX2, TM4SF19, TM4SF20, TM6SF2, TMC1, TMC5, TMC7, TMEM100, TMEM106C, TMEM125, TMEM132C, TMEM132E, TMEM145, TMEM14A, TMEM150B, TMEM169, TMEM171, TMEM178A, TMEM182, TMEM200C, TMEM217, TMEM220, TMEM232, TMEM25, TMEM252, TMEM255B, TMEM258, TMEM26, TMEM267, TMEM278, TMEM38B, TMEM40, TMEM42, TMEM45A, TMEM45B, TMEM61, TMEM65, TMEM74, TMEM81, TMEM82, TMEM86B, TMIGD3, TMPRSS4, TMSB15A, TMT1B, TNFRSF10C, TNFRSF10D, TNFRSF11A, TNFRSF18, TNFRSF19, TNFSF11, TNFSF9, TNMD, TNNC2, TNNI1, TNNT2, TNS2, TNXB, TOB1, TONSL, TOP2A, TOP6BL, TP53I3, TPH1, TPPP2, TPRG1, TPX2, TRABD2A, TRABD2B, TRAF5, TRAIP, TRAPPC3L, TRAPPC9, TREH, TREX2, TRIB1, TRIM16, TRIM17, TRIM26, TRIM36, TRIM45, TRIM54, TRIM58, TRIM59, TROAP, TRPC5, TRPV1, TRPV3, TRPV4, TRPV6, TSEN34, TSLP, TSPAN15, TSPAN5, TSPAN7, TSPAN8, TSPO, TSPO2, TSPYL5, TTC22, TTC36, TTC39A, TTC9, TTF2, TTK, TTR, TUBA3D, TUBB1, TUBB2A, TUBB6, TUBE1, TUSC3, TWF2, TXNRD1, TYRP1, UBALD1, UBE2A, UBE2C, UBE2S, UBE2T, UBQLNL, UBXN10, UBXN8, UCHL1, UCK2, UCN2, UGT1A10, UGT1A6, UGT2B10, UGT2B7, UGT8, UHMK1, UHRF1, UNC13B, UNC13C, UNC5C, UNC80, UPK3A, UQCRC2, UROC1, USH1C, USH2A, USP51, UST, UTS2B, VANGL2, VAT1L, VCAN, VGLL1, VIPR1, VIRMA, VLDLR, VMO1, VSIG1, VSIG2, VSIG4, VSTM4, VTCN1, VWA2, WASF1, WDHD1, WDR17, WDR62, WDR72, WDR76, WDR86, WFDC1, WHRN, WIPF3, WNT11, WNT2, WNT7B, XAGE1A, XAGE3, XCR1, XKRX, XPO5, XRCC2, YBX2, ZBTB41, ZC2HC1C, ZC3H13, ZCWPW1, ZDHHC15, ZDHHC19, ZFP36, ZFP41, ZFP69B, ZFP92, ZFPM2, ZFTRAF1, ZG16, ZGRF1, ZKSCAN3, ZNF100, ZNF200, ZNF300, ZNF320, ZNF334, ZNF382, ZNF404, ZNF415, ZNF423, ZNF432, ZNF462, ZNF468, ZNF474, ZNF517, ZNF556, ZNF57, ZNF623, ZNF678, ZNF696, ZNF699, ZNF707, ZNF714, ZNF724, ZNF726, ZNF727, ZNF775, ZNF853, ZNF860, ZNF92, ZSCAN31, ZSCAN4, ZSWIM5, ZWILCH, ZWINT

Column: 12967_2025_6698_MOESM15_ESM.xlsx-Table_S15-Table_S15_The_log2Foldchange_of_the_hub_DEGs_and_hub_DEPs
Genes (19): ACSL1, ACSL4, CBR4, CYP2B6, CYP2C19, CYP2C8, CYP2C9, CYP2E1, CYP2J2, CYP4F2, EPHX2, ETNPPL, GGT5, GPD1, GPD2, LCAT, LPCAT1, PEMT, PRXL2B
